Paper: PMC11751801
Gene lists read by software from the paper's tables and supplementary files (Rummagene). Names were converted to human gene symbols, whatever the organism studied; row order is not kept.

Column: mmc1.pdf-1-Target; mmc2.pdf-37-Target
Genes (5): CD4, TG, NKX2-1, PAX8, PECAM1

Column: mmc1.pdf-10-COL2A1_CDKN1CNR2F2SFRP1KIF5C; mmc2.pdf-46-COL2A1_CDKN1CNR2F2SFRP1KIF5C
Genes (23): HTRA1, LEFTY2, SLC35F1, ISL1, CRABP2, PLS3, PALLD, DCX, PLK2, FLNC, GNG5, MSX2, FRZB, PCSK1N, RELN, CUL1, PDE4DIP, PLD3, MAF, DOK4, FLRT3, PLPPR3, LRP1B

Column: mmc1.pdf-11-Unnamed_2; mmc2.pdf-47-Unnamed_2
Genes (5): MSX1, HAND2, FOXE1, COL6A2, MECOM

Column: mmc1.pdf-11-CCDC80; mmc2.pdf-47-CCDC80
Genes (15): OLFML3, B2M, G0S2, GPC3, IFITM3, TRIM24, CEBPD, IFI16, INKA1, EDN1, CXCL12, PPP1R14C, HIF1A, FTL, SLC4A8

Column: mmc2.pdf-8-APOA1
Genes (20): IFT25, WFDC2, LITAF, KLHDC8A, MGAT4C, TINAGL1, B3GAT1, IRF2BP2, CENPF, MZT2B, CCDC74B, SH3YL1, EIF1, NPW, CLDN4, MXRA8, TXNIP, NRXN3, RFLNB, NAV2

Column: mmc2.pdf-10-CENPF
Genes (22): TMSB15A, NASP, MYBL2, TMEM14B, CCNB2, HMGB3, NMU, TPX2, STMN1, SMC4, HMGN2, TUBA1B, H2AZ1, UBE2C, HMGB1, CKS1B, POMC, SMC2, DLGAP5, KIF11, ASPM, PCLAF

Column: mmc2.pdf-11-PCLAF
Genes (16): TMPO, CCDC80, MAD2L1, CCNB1, GTSE1, HAPLN1, CDC20, IGDCC3, DOK4, HNRNPA2B1, RGS5, CDKN3, CCNA2, MEST, CDK1, CDCA8

Column: mmc2.pdf-12-IGDCC3
Genes (5): HTR1E, LYPD6B, CALD1, RPLP1, TMOD1

Column: mmc2.pdf-13-CRB2
Genes (7): SFRP2, MEIS2, SEPTIN7, FBLN1, PKDCC, LMO2, FSCN1

Column: mmc2.pdf-14-PKP2
Genes (5): BST2, SLC4A8, BAALC, CREG1, CEBPD

Column: mmc2.pdf-15-SLC25A29
Genes (10): CD27, GABRQ, RHOU, SLC39A14, DYNLT1, PPP1R3B, TCERG1L, SORBS2, CYBA, GAPDH

Column: mmc2.pdf-17-CCDC74B
Genes (5): WFDC2, NRXN3, MXRA8, FAM162A, PLAAT3

Column: mmc2.pdf-18-TFPI
Genes (5): FREM1, COL6A1, PKP2, CYB5A, FAM89A

Column: mmc2.pdf-19-RPS16
Genes (8): MYL4, FOXQ1, NAT16, KCNJ16, SLC14A2, ANKRD13A, IGSF1, TMEM181

Column: mmc2.pdf-20-CCBE1
Genes (13): FN1, FSTL1, SFRP1, NEFM, FILIP1, MMP11, ADGRG6, PLK2, ADGRL2, TRPA1, KIT, PMEL, SPATS2L

Column: mmc2.pdf-21-UBL3
Genes (29): PRPH, TIMP1, TIMP3, BMP4, COL1A1, MAP1B, SEZ6L2, TUBB2B, H3-3A, HNRNPA1, GAP43, WLS, CFI, COL5A1, ITGB1, LGALS1, IGFBP5, LGR4, ITGA1, COL1A2, SH3BGRL3, ITGA4, PLAUR, ISL1, ABHD2, A2M, ROR1, ALCAM, TUBB2A
